Paper: PMC5823589
Source: Rummagene, which extracts columns of genes from supplementary tables. Genes are given as human symbols even where the study used another organism, and not in the table's order.

Column: oncotarget-09-8597.nxml--Gene_Symbol
Caption: Next, we analyzed **2**  List of 15 transcripts selected for validation based on the RNA-Seq analysisadj.pvalAGR2DDB1ENPP2FRAT1GPRC5BHSPA5MMP2NDRG1NDRG2NGEFPLOD2RIPK4SGK2SPHK1TSC22D3
Genes (15): AGR2, DDB1, ENPP2, FRAT1, GPRC5B, HSPA5, MMP2, NDRG1, NDRG2, NGEF, PLOD2, RIPK4, SGK2, SPHK1, TSC22D3
